Paper: PMC8688331
Gene lists read by software from the paper's tables and supplementary files (Rummagene). Names were converted to human gene symbols, whatever the organism studied; row order is not kept.

Column: v1.xml-Table_2-A
Genes (14): AKT1, APC, AR, ATM, BRCA1, BRCA2, CHEK2, CTNNB1, MYC, PIK3CA, PTEN, RB1, SPOP, TP53
